Source: Rummagene, which extracts columns of genes from supplementary tables. Genes are given as human symbols even where the study used another organism, and not in the table's order.

Genes (6): ABCG2, CD44, ITGA7, NGFR, PROM1, THY1
Column: medicines-04-00067.nxml--Marker

Genes (5): CD44, ITGA7, NGFR, PROM1, THY1
Column: medicines-04-00067.nxml--Biological_properties

Genes (5): ABCG2, CD44, NGFR, PROM1, THY1
Column: medicines-04-00067.nxml--Assays

Paper: PMC5622402
